Paper: PMC11142265
Source: Rummagene, which extracts columns of genes from supplementary tables. Genes are given as human symbols even where the study used another organism, and not in the table's order.

Column: nihpp-2024.05.24.24307883v1.nxml-Table_2-Gene
Genes (17): MIXL1, NOTCH4, LINGO1, ZIC1, SYCE1L, AMZ1, KPNA2, LST1, EMB, ELAVL2, YJEFN3, FRAT1, MDGA1, SYBU, ANKK1, CTNND1, DRD2

Column: media-1.xlsx-Table_S6-Unnamed_1
Genes (236): DR1, CNTF, PTH, ZIC1, BTN3A2, PPRC1, SIM1, STON1-GTF2A1L, FIP1L1, FANCL, FGF18, LTO1, YJU2B, TMED5, PHF2, ZNF791, GTF2A1L, WNT4, KIAA0825, EDN1, DPH3, KCTD10, BMAL1, CUEDC2, BCL11A, G2E3, MED19, ANKRD54, DDX39B, DMRT3, LINGO1, C17orf58, ZDHHC5, CTTNBP2, GLYATL2, EPHA3, MFAP4, FRA10AC1, TBC1D12, PSD, CFTR, FBXW10, SOX5, B9D1, SMIM13, ASXL3, PRKD1, BTN2A1, FAM222A, CCDC18, BTBD18, SMTNL1, IL1RN, DTX4, OR5AK2, FHL5, CELA3A, GADD45GIP1, DHPS, GLYATL1, LGI1, SORL1, SERPING1, UFL1, FGF19, FGF3, BCO2, APLNR, STX10, FBXL17, RFX4, STK32C, P2RX3, SFXN2, NR2F1, NT5C2, OXNAD1, SC5D, ALKBH5, FUT9, POU5F2, KANSL1, ELOVL3, RTBDN, PLCE1, PROS1, NEURL1B, KNDC1, CHIC2, FNBP1L, ACTR1A, RTN1, MAPT, SLC71A2, ELAVL2, TBC1D5, SYCE2, ZNF484, CADM2, NOLC1, MMAB, NKX6-2, SUDS3, KCNH7, UBTD2, NOC3L, ZC3H6, DPP4, SSRP1, L3HYPDH, FAR1, MXRA7, DRD2, FGF4, CTNND1, SGCZ, CLHC1, GRAPL, KPNA2, HLA-B, AMPD3, MVK, HIVEP1, TTC12, TBR1, INPP5A, USP48, PPP1R21, SLF1, FADD, GRIK2, RTN4, OR5B17, STK10, ZBTB16, DAAM1, G3BP1, MSH6, ASCC3, MLLT10, GSX2, UBE3B, CRHR1, HELLS, SUFU, PLET1, LSM8, ARL3, NINJ1, SLC43A1, CLP1, PHACTR1, MTG1, ISL1, VRK2, PARVA, ATOX1, TOMM20L, NPM1, SLC68A1, FAM111A, CNOT12, ZIC4, OR9Q1, PIP5K1B, TMX2, CSE1L, IER2, GLRA1, GPR63, BPTF, WNT3, MAN2A1, FBXL15, LRRC27, ARL13B, ORC4, SELENOH, TRIM8, GCLM, EML6, SLC4A10, SCFD1, HSPG2, ANKRD7, LSAMP, PSMD12, LNX1, CYP2C18, STX19, TRPC6, MSH2, USP46, PRDM13, ARB2A, SCFD2, GCAT, CYP2C19, CYP2C8, DGKB, MCCD1, BORCS7, C1QC, MAST1, SPRN, DACT1, PSMD14, TIMM10, LPXN, IRAG1, CELA3B, ZFP91, RNF112, ALPL, NFIX, GRAP, BCAR3, ADTRP, PAX8, ACVR2A, PATL1, APOE, STON1, LDB1, PSD4, GBE1, DHFR2, NSUN3, TMPRSS5, STH, FOXG1, ANO1, FBXO11, TAFA4, FOXN2, MTIF2

Column: media-1.xlsx-Table_S6-Unnamed_2
Genes (237): ACTR1A, NFIX, FAM111A, TMED5, FNBP1L, L3HYPDH, FBXO11, KCTD10, NOC3L, PPRC1, ANKRD7, ACVR2A, ZFP91, GADD45GIP1, PPP4R3B, UBE3B, GCLM, RTBDN, ARL13B, EML6, KNDC1, DRD2, TRPC6, SLC43A1, ASCC3, CSE1L, ZIC1, HELLS, NOLC1, BTN3A2, C17orf58, PIP5K1B, CLHC1, NKX6-2, PRKD1, UFL1, LTO1, SMIM13, STX19, TAFA4, CHIC2, PSMD14, ELAVL2, ALPL, SMTNL1, GCAT, ELOVL3, HSPG2, ZDHHC5, P2RX3, SLC4A10, SYCE2, OR5B17, GRIK2, KPNA2, KIAA0825, FRA10AC1, DGKB, SELENOH, SLC68A1, SIM1, EDN1, ORC4, ASXL3, ARL3, INPP5A, DDX39B, BORCS7, TOMM20L, KCNH7, MED19, APOE, RTN4, CADM2, ISL1, CFTR, KANSL1, CNOT12, EPHA3, MAN2A1, PTH, TRIM8, ZBTB16, ATOX1, FUT9, MXRA7, MAST1, MAPT, SOX5, PPP1R21, TMPRSS5, STK10, PROS1, FAM222A, GLRA1, FGF19, NPM1, GTF2A1L, BCAR3, ANO1, DMRT3, MCCD1, WNT3, FHL5, CTNND1, DPP4, SERPING1, RFX4, GLYATL2, PATL1, AMPD3, DR1, ZIC4, MVK, GSX2, STH, ANKRD54, WNT4, FAR1, ADTRP, PAX8, IRAG1, OR5AK2, TBC1D12, MTG1, FBXW10, PRDM13, MFAP4, PLCE1, SORL1, FANCL, MSH2, BCO2, FBXL17, PLET1, BTN2A1, FOXG1, DHPS, CYP2C18, CELA3A, LINGO1, FGF3, SLF1, FOXN2, CRHR1, SPRN, G2E3, NEURL1B, CLP1, BTBD18, STX10, DAAM1, NT5C2, USP46, OXNAD1, B9D1, NR2F1, POU5F2, SSRP1, DPH3, YJU2B, GPR63, PSMD12, ZC3H6, CELA3B, BPTF, FGF18, USP48, HLA-B, ZNF791, MTIF2, SC5D, LRRC27, LDB1, IER2, RNF112, TMX2, SUFU, ALKBH5, SCFD2, FADD, BCL11A, LNX1, ZNF484, FIP1L1, OR9Q1, CYP2C8, DTX4, TIMM10, NAA38, LSAMP, CTTNBP2, DHFR2, BMAL1, APLNR, HIVEP1, MSH6, PHF2, TBR1, MLLT10, PARVA, CCDC18, IL1RN, SCFD1, G3BP1, CUEDC2, STON1-GTF2A1L, ARB2A, UBTD2, GLYATL1, TBC1D5, SLC71A2, FGF4, DACT1, NINJ1, SUDS3, LPXN, C1QC, MMAB, FBXL15, PHACTR1, STK32C, GRAP, GRAPL, CNTF, VRK2, NSUN3, STON1, SGCZ, TTC12, SFXN2, RTN1, PSD4, GBE1, PSD, LGI1, CYP2C19

Column: media-1.xlsx-Table_S7-Unnamed_13
Genes (136): ZNF484, CYP2C19, CTNND1, CUEDC2, CLHC1, GLYATL1, STK10, ZFP91, SC5D, EML6, CRHR1, LINGO1, EPHA3, GLRA1, G3BP1, FGF19, FAR1, ZIC4, SUDS3, FHL5, GRAPL, INPP5A, GRIK2, ACVR2A, NOLC1, PHACTR1, HSPG2, TIMM10, BTN3A2, CADM2, STON1-GTF2A1L, IRAG1, BCAR3, B9D1, L3HYPDH, NINJ1, FRA10AC1, GTF2A1L, SCFD1, ACTR1A, ASCC3, DHPS, ADTRP, DPH3, MXRA7, DGKB, UBTD2, BPTF, DR1, GPR63, GBE1, WNT3, ELAVL2, CFTR, MTIF2, PLCE1, DRD2, DAAM1, SLC43A1, LPXN, ANO1, TTC12, FAM111A, TBC1D5, PPP1R21, FNBP1L, GSX2, HIVEP1, STH, SPRN, NT5C2, ARL3, TRIM8, APLNR, FOXN2, CCDC18, KIAA0825, GCAT, ALPL, DMRT3, HELLS, PROS1, SUFU, MSH6, AMPD3, NOC3L, STK32C, NSUN3, BCO2, CSE1L, ATOX1, TBC1D12, UBE3B, MAPT, ZIC1, ORC4, ALKBH5, MMAB, ANKRD54, STON1, KANSL1, RFX4, MSH2, BTN2A1, SERPING1, MTG1, CTTNBP2, FBXL17, ARB2A, LRRC27, SMTNL1, STX10, MVK, SGCZ, G2E3, MED19, HLA-B, ARL13B, CYP2C18, GCLM, IER2, ANKRD7, FADD, CYP2C8, C17orf58, TMED5, KPNA2, KNDC1, UFL1, YJU2B, FAM222A, SFXN2, VRK2, DDX39B, FGF3, ZDHHC5

Column: media-1.xlsx-Table_S11-Prioritised_Gene_List
Genes (42): AIF1, FGD6, MIXL1, OR2H2, TUBA4A, PRSS55, FCGRT, MYLK2, CTNND1, COX7A2L, B3GALT1, KPNA2, SYCE1L, ELAVL2, BEGAIN, YJEFN3, LST1, CPED1, CRABP1, CCDC182, CCDC78, FRAT1, AMZ1, COX4I2, LMTK1, SYBU, LINGO1, KLHL29, LRRC57, CBFA2T3, EMB, DRD2, NOTCH4, PENK, ZIC1, MDGA1, PPM1L, TM6SF2, LRRTM2, OR9Q2, ZFP57, ANKK1

Column: media-1.xlsx-Table_S11-Unnamed_15
Genes (43): ANKK1, KPNA2, COX7A2L, KLHL29, BEGAIN, YJEFN3, PPM1L, PENK, MDGA1, CCDC182, FGD6, LST1, ZFP57, SYCE1L, H2BC4, CRABP1, AMZ1, OR9Q2, MYLK2, PRSS55, B3GALT1, OR2H2, CTNND1, TM6SF2, COX4I2, AIF1, TUBA4A, LRRTM2, DRD2, LINGO1, LMTK1, LRRC57, CCDC78, MIXL1, ZIC1, CBFA2T3, SYBU, EMB, FRAT1, FCGRT, CPED1, ELAVL2, NOTCH4
